Paper: PMC7592919
Source: Rummagene, which extracts columns of genes from supplementary tables. Genes are given as human symbols even where the study used another organism, and not in the table's order.

Column: ppat.1008986.s010.xlsx-all-Unnamed_1
Caption: ISGs RSAD2 (viperin) and MX1 (Fig 3B), as well as OASL, BST2 and APOBEC3G (**S3 Table**)  List of Core IRGs in Gut CD4+ T cells at different fold-change cut-offs.(XLSX)  Click here for additional data file
Genes (236): CNP MVB12A GPR155 NEXN C1GALT1 NT5C3A CD69 APOL1 LGALS3BP SP110 FBXO6 IFIT5 LAG3 LAMP3 AFF1 SMCHD1 CARD16 SAMHD1 ZNFX1 PHF11 ERBB3 TNFSF13B CD2AP ADAR TDRD7 YEATS2 UBE2L6 OAS2 MASTL DHX58 JAK2 XRN1 ASAH2B IFI44L IFI27 SPATS2L MT2A XAF1 ISG20 UNC93B1 ENDOD1 PSMB9 CD38 STAT2 LPIN2 HERC6 S100A4 USP15 AIM2 MDK TTC39B SP140 SEPTIN11 RGS1 ZCCHC2 ADPGK CASP1 PSME2 CTSS ETV7 CMTR1 GBP5 PARP12 RAVER2 RTP4 TYMP TTC21A DYNLT1 GBP1 TENT5A TRIM21 DNAJA1 SLC2A4RG GPATCH11 BUB1 ANKFY1 PARP14 CMPK2 NOD2 CIMAP1B KLHDC7B BST2 LIPA ALOX5AP CXCR3 TRIM5 SCARB2 IRS1 SLC38A5 N4BP1 HELB NMI RASGRP3 CAPN2 CHMP5 DBF4B IFIT1 IFI16 TGM1 SETDB2 RSAD2 HELZ2 PMAIP1 IFIT2 DDX60L OAS3 GIMAP8 IRF9 FMR1 FANCA REC8 IPCEF1 DRAP1 TRIM14 IL18R1 GTF2E2 USP18 MYD88 NLRC5 CD274 PARP10 MCL1 BLZF1 TMEM229B AGRN PSME1 IRF2BPL PRKD2 SCLT1 NUB1 IFI35 HSH2D ZNG1B LY6E PPM1K EHD4 USP25 SP100 TANK SNX6 DAPP1 CASP4 HERC5 GBP4 APOL6 IL18RAP OAS1 MYL12A ATP10A TLR3 SAMD9L GBP3 IFITM2 MOV10 UTRN DDX60 ACO1 SAMD9 ODF2L SHFL SLC25A28 APOL2 PGAP1 MX1 SETX TRANK1 IL4R ZBP1 LGALS9 STAT1 LAP3 IRF7 PRKCE CCND3 EPSTI1 TMSB10 DGLUCY KIAA1217 PNPT1 RBCK1 IFIH1 SLC18B1 MX2 IFIT3 IFI44 RIGI SAT1 SLFN13 GPR180 DTX3L PARP11 NANS IFI6 AK4 SECTM1 TNFSF10 OASL PML TRIM69 UBA7 TMEM140 TRIM25 FRMD4B EIF2AK2 CD164 LDLRAP1 CHST12 STX17 TBC1D1 C11orf96 AZI2 TRIM22 TNK2 PARP4 TRIM56 FMNL3 BRCA2 KPNB1 SLFN5 IFITM3 TRIM26 GCA ECE1 CARD11 RBM43 APOBEC3G TRAFD1 PLSCR1 ISG15 GIMAP2 MCOLN2 RNF213 STOM PARP9 SNTB1 TRIM38

Column: ppat.1008986.s015.xlsx-Sheet1-Unnamed_1
Caption: cytokines and cytokine receptor genes such as IL2, IFNGR1, IL21R and TGFB1 (Fig 5A; **S8 Table**)  IFNβ-specific genes in gut CD4 T cells.(XLSX)  Click here for additional data file
Genes (578): QSOX1 LRRN3 PSMG2 RDH11 NDUFC1 ZNF707 LYSMD1 CLEC2D PEX5 HNRNPH3 CCNB1IP1 APBA2 TNFRSF10A C2CD5 FAM89A RNF44 SMIM30 BTG2 SLC27A3 FAM78A INO80D MTLN CHCHD10 CUL5 NUS1 FAM161B MANF NSMCE3 ANXA5 MED1 B4GALT4 SLC35B2 TIMM13 HEG1 NAF1 HPCAL1 RPS25 EGLN2 PFDN5 MBD1 NDUFS6 EIF1AD BET1 AP3M1 PRMT6 CCDC136 NAA25 CATSPERE CIPC CENPO KLF10 USPL1 ZSCAN2 HSDL2 LIN7C IGIP CLEC16A INO80 UBE2T LRRC37B SEPTIN4 CPEB2 DUSP2 SCARF1 ENO3 IL21R NDUFB5 ZC3H3 TLR1 SEC13 RSKR ZNF554 CRTC2 LSR ASCC2 HAGHL INTS7 B4GAT1 CCDC146 PCNP GTF2B MDH1 ZNF34 NUP54 SCMH1 TAF4 PIGN GPR137 MCRIP1 C1orf174 ZBTB49 EPB41L2 NOL10 NSUN2 ANKDD1B GPC1 THUMPD2 RPS9 EFCAB14 NDRG2 AQP3 ZDHHC2 ZDHHC13 SLC25A4 PLXND1 SAMSN1 WDR13 BIVM NECAP1 FNDC3A PRDX3 EAF1 KANSL2 BTF3 TBC1D4 ENOSF1 HES6 COMMD6 UCKL1 NBPF20 QSOX2 PRSS27 RABGGTB L3HYPDH TBCD CLEC4A PTS FRMD8 PLAGL1 SUN1 KHDC1 ACVR1 FAHD2B AK6 ZNF251 AKAP17A SEPTIN9 LANCL1 SELENOF DPP7 GPR68 POFUT1 ZKSCAN5 TRAPPC2B RPLP2 MSMO1 SFMBT2 TXNDC11 NBEAL2 CLIC1 MZT2B TMEM244 EIF4E3 EIF3D DCAF5 SUSD3 EXOC6 TRAF1 SLC23A2 TNFRSF10B EGFL8 TRIQK CAPZA2 UQCC4 PLCB2 KCNQ1 CSF1 ZNF654 CASP9 ARL6IP6 MAFG PACS2 TPP1 ELF1 GTF2H1 RPL27A FGF22 EBAG9 CCDC90B GRN PACS1 IRF5 SRD5A1 ATAD3C SLC71A2 NBPF12 RCHY1 DHRS7 C1GALT1C1 NDUFS2 RPN1 ZNF611 DNAH8 SPPL2A MUS81 GTF2A1 TMEM185A FCSK ARL6 DHX38 HDAC11 TIGAR ATP5MG D2HGDH MTMR1 ATG5 SLC37A1 DPEP2 NUDT21 MARCHF10 NUP58 ING4 STMN3 UNC50 PCIF1 PEX39 VPS33B RARG ALG10 ACAD8 PLEKHG1 BTN2A2 ITM2B RPS6KA5 TAGLN2 NFKBIZ CSNK1E SYNGAP1 PARP8 PROZ IRAK4 FTSJ1 TEP1 RPTOR MSRB1 N4BP2L1 ABTB1 MYO1G NCOR2 ATG3 PXYLP1 MYL12B ZNF425 PSTPIP1 KIF21A SH2D1A ZNF316 INAFM2 RHEB LACTB2 C2orf92 LIN52 RANBP9 NBPF19 RPL13A THEM4 GATAD2A ARL6IP1 ZBTB6 TMEM50A MYDGF COP1 IL2 ZSCAN25 STK16 NRAS SH3TC1 EEF1A1 THOC3 LYG2 IGF1R SLC71A1 MAPK8IP3 TIA1 CD200R1 PLEKHF2 PIP4K2B CGGBP1 CMTM6 ACSS2 POLR1F AGAP3 SPSB1 RPLP1 KHDC4 TMEM59 FRMD4A CEP41 UFL1 NOTCH1 TMEM115 PSD4 SLC39A6 SELENOS EIF4H MRPL39 ACACB GTF2F2 CCNG1 TUFM GINS1 CSRNP1 NCLN BICRA PRKAA1 ALDH18A1 OAT GYPC PLLP PLEK2 ACSL6 PCBD2 TLE3 SPIRE1 PARP15 OCIAD2 RPL22L1 INTS13 TSTD1 TDP1 EBPL TSC22D3 ZNF227 TM9SF4 DGCR8 GRAMD1C PROSER1 ITGB2 ARRDC5 HLA-A RPL30 LLGL1 SPATA1 SRP9 TSG101 WDR5B UFM1 RBIS TAB2 MGRN1 EIF5A2 SLC25A43 HYCC2 SREBF2 LRATD2 SEC61G TRUB1 ELMO2 BCAS2 PDHB AHI1 SELPLG TMEM87A ERAP1 PTPN12 ZNF764 HS6ST1 TP53INP1 SLC30A7 CDC42 PELI3 TMX3 ENG ZNF408 TMPO PRIM2 ATP6AP1 RB1 DYRK4 CERKL KLHL3 FAM8A1 PUS7 RAP2C TYSND1 FUT8 DPM3 ISOC1 XKR9 IFFO2 HIC2 PFDN2 MEX3C NAGA BSDC1 DENND11 STK36 CIBAR1 ARFGAP3 WASHC5 COLGALT1 MAF SGK3 CCL4L2 SLC25A24 LRIG1 HPSE FITM2 RNASEL CHMP2B UNC5CL NEMP1 UHMK1 USO1 IFT56 CREG1 HOXB2 PGS1 TLCD2 RNF170 FBXO8 FCHSD2 RPIA HINT1 UBE2N HPF1 ABCB9 TMED7 NAALADL1 FZD7 CAPN12 ZNF92 SYT15 SNX24 TENT4A KRT8 TBK1 MYADM EPB41L5 LSM6 ABCA3 TSPAN2 STK32C LMO2 PPOX KLHL22 IARS1 SIVA1 CEBPG FAM91A1 DDHD2 ZNF548 EMC7 SEC11C USP49 WDR75 C18orf32 GAMT DCK CPSF7 IFNGR1 GCSAM NBN EFEMP2 TRIM41 BUD13 MLST8 MRPL55 RBFOX3 TRIM59 BIN2 TMEM128 MTX2 LAMTOR1 INTS14 PDE4A CALM2 DOCK9 C18orf21 TM2D2 LIX1L MICU2 DECR1 TMEM120A SRF RIN3 TGFB1 MMP15 PLK3 FAU TBPL1 RPS23 RNF138 HMG20B TIMM9 TPH1 CAB39 DRICH1 IL11RA KIF11 LSP1 EFNA3 ROGDI RAB3GAP1 CYP2J2 MAP3K8 PRELID3B STAT5B GPR171 RAE1 C5orf15 SURF2 NDUFB4 NOP53 ZNRF1 PKP4 LMAN1 TRMT112 TAF2 SSBP4 METTL4 MED21 NAXD ABCC5 BTBD9 SF3B6 UBE2A PTPRN2 VPS26C EMB PPP1CA PNRC2 ACKR3 AASDH PRRT3 ZNF48 TRIM33 TAB3 PNP NCOA2 GRAMD1A NBPF11 FOXJ3 SKIC3 ELOC CNOT8 DDTL TLE4 ENTPD1 SERP1 PPM1F MAN2A2 SWT1 PRKRA TIGD5 ARSB SRSF1 HMGN4 KMT5C LEPROT GOLT1B MYB PSMG3 LAIR1 SIAH2 NCSTN PGPEP1 ZNF862 FEM1A DERA CCDC71L XKR6 BAZ1A ATP2A3 ZFP36L2 BAG3 SLC10A3 POC1B ZNF680 CHMP6 RWDD1 ATG10 HMCES SELENOW TMED2 REEP3 SLC25A37 SMAD4

Column: ppat.1008986.s019.xlsx-Analysis_of_FDR_0_05-Table_S12_Correlation_between_Altered_Core-ISGs_and_IFNβ-specific_ISGs_with_Clinically-Relevant_Parameters_during_Chronic_HIV-1_infection; ppat.1008986.s020.xlsx-UNC93B1-Unnamed_2; ppat.1008986.s016.xlsx-Analysis_of_FDR_0_05-Unnamed_1
Caption: vivo (S3 Table). Gut IFNβ mRNA levels positively correlated with USP18 and UNC93B1 transcripts (**S12 Table**)  Correlation of Altered Core vs IFNβ-specific ISGs with Clinically relevant Parameters of Chronic HIV-1 Infection.(XLSX)  Click here for additional data file
Genes (113): APOL1 DBF4B IRF9 TYMP UBA7 SP110 RBCK1 GPR155 ANKFY1 TNFSF10 SPATS2L ISG15 REC8 IFI27 ASAH2B FBXO6 SP140 GBP5 KLHDC7B CD274 IFIT1 OAS3 SAMHD1 XAF1 IFITM3 LAP3 PSMB9 UBE2L6 AZI2 SAMD9 SP100 STAT2 TRIM56 DDX60 APOL6 TDRD7 PARP4 BST2 IFI44 OAS2 STOM DTX3L LAMP3 TMEM229B TTC21A NLRC5 STX17 PARP10 ADAR TRIM38 IL18R1 TRIM22 MYL12A IFIT2 LGALS9 PSME2 LGALS3BP TNFSF13B ALOX5AP IRS1 APOL2 MVB12A GIMAP8 SLFN5 PRKD2 CMPK2 MOV10 APOBEC3G USP18 MX1 UNC93B1 GBP4 SCARB2 IFI44L IFI6 RNF213 IFITM2 ZNFX1 C1GALT1 STAT1 SAMD9L CASP4 CHMP5 AFF1 DHX58 CHST12 NMI TRIM26 MX2 IFI35 TANK OASL FANCA ETV7 LAG3 LY6E HERC6 PML CIMAP1B SHFL KIAA1217 IFIT3 SLC38A5 GBP1 CCND3 CD38 AIM2 TRIM69 MYD88 ZBP1 PARP14 CNP HELB

Column: ppat.1008986.s019.xlsx-Analysis_of_FDR_0_05-Unnamed_8; ppat.1008986.s020.xlsx-UNC93B1-Unnamed_7; ppat.1008986.s017.xlsx-IFNbeta_Results-Unnamed_1
Genes (107): TAF4 ZNF654 C2CD5 EIF4H ELF1 ASCC2 COP1 ELOC VPS26C SELENOS PSMG2 CLEC2D DECR1 CCNB1IP1 PTPRN2 DERA EBPL SEC61G PARP8 FAM78A SKIC3 MYL12B PTS EFCAB14 GPR171 B4GALT4 TSG101 GTF2H1 EIF1AD UCKL1 SIAH2 CYP2J2 SH2D1A HS6ST1 FOXJ3 CCDC90B SFMBT2 RNASEL UQCC4 FAM91A1 SLC10A3 INAFM2 SMAD4 RBIS BAG3 OCIAD2 DCAF5 RANBP9 HLA-A KIF21A CEBPG FAM161B EPB41L5 GTF2F2 TMEM87A GTF2B PROSER1 FBXO8 RPL22L1 UBE2A SLC35B2 THOC3 USO1 TMEM128 CUL5 CALM2 IFNGR1 NUP54 AK6 ATG5 AQP3 CREG1 TRIQK MUS81 TAB2 HYCC2 EMC7 UNC50 CAB39 RPS25 POFUT1 SLC25A24 MICU2 CAPZA2 SLC71A1 WASHC5 HNRNPH3 CSF1 NDUFC1 ZNF227 GRN SELENOF GTF2A1 NUDT21 HPF1 SUN1 FAM89A SF3B6 DENND11 ZBTB6 EBAG9 SRP9 TIMM9 ALDH18A1 BSDC1 RWDD1 AP3M1

Column: ppat.1008986.s013.xlsx-S5_Table-Unnamed_1
Caption: by IFNα1, IFNα2, IFNα8 and IFNα14 appeared to be downregulated by IFNα5 (Fig 4C, **S6 Table**)  IFNα5 weakly downregulated genes induced by other IFNα subtypes and IFNβ.(XLSX)  Click here for additional data file
Genes (351): SRD5A1 HPF1 QSOX2 MTLN NBPF12 SLC30A7 LACTB2 HMCES CORO1A ANXA5 SESN1 INAFM2 ZNF654 SUN1 PRXL2C SLC25A5 XKR9 RHEB SAMSN1 SLC2A1 TAF1D BTN2A2 AASDH STARD3NL GTF2F2 NECAP2 ERN1 MRPL10 SELENOF IGIP LRRC37B RDH11 TMEM128 SKIC3 GTF2A1 SIAH2 MRPL32 PRDX3 BUD13 NCSTN ETNK1 MEX3C CHUK KANSL2 DNAJB9 ATP5MK CPSF7 GNE CIBAR1 POC1B ELOC UBE2W PRIM2 ERGIC2 CALM2 COA6 CGGBP1 SLC71A1 KCTD5 MAP2K1 LIN9 MICU2 TM9SF2 BICRA ZNF548 FTSJ1 SLC25A24 CD53 UBE2J1 RPL30 PLEKHG1 SF3B6 ZNF146 COMMD6 TMEM87A KIF21A CCDC71L IRAK4 SUSD3 ZC3H7B UNC5CL SEC61B OST4 ARK2N P4HA1 CUL5 EVI2A PLEKHF2 TM2D2 ORMDL1 TMEM242 ARF4 ORMDL2 EIF4A2 RNF138 SERP1 RPL22L1 RANBP9 NDUFB4 HNRNPH3 TMED7 NUP205 SLC35B2 IDUA ZFAND3 TAF4 TMEM64 ABHD3 NUS1 IL2RB MAFG UBE2A AP3M1 PROSER1 TEP1 UHMK1 TAB2 HPSE EMB KHDC4 BCAS2 SMIM30 SLC44A1 ASCC2 XKR6 PCNP C2CD5 INTS13 KGD4 SMAD4 RBIS GOLT1B RCBTB1 MZT1 PRKAA1 DPM1 WDR75 CAB39 LSM6 NECAP1 HYCC2 EXOC6 DUSP2 INO80D CDK17 TMEM126A ZFP36L2 DCK SWT1 COMMD2 ZNF680 PCNA UFM1 NAA25 TDP2 CHCHD1 ITM2B SLBP RASSF3 INTS14 GNB2 ARFGAP3 NDUFB5 XBP1 POC5 CHMP2B PRMT6 NBPF19 ZNF251 CMTM6 VPS26C BAG3 PLAGL1 FZD7 HERPUD1 THUMPD2 SMIM11 CSF1 NAGA GLRX KLF10 LMAN1 CDC42 SPG21 PSMG2 MYL12B TGDS LRRN3 MTMR1 PIP4K2B CCNG1 ZDHHC2 ANKRA2 NDUFC1 N4BP2L1 EIF4H GPR171 PSMA8 SRSF2 NEMP1 TMPO CERKL ZNRF2 TRIM33 HLA-A INO80 VDAC1 NUDT21 TBPL1 SDHB FAM91A1 SELENOS JAZF1 RCHY1 MDH1 IMPA1 PRKRA SEC61G MAD2L1BP GIMAP6 UNC50 LIN7C TMEM170A MED1 ABCD4 TSG101 EMC7 SNX20 C1orf174 PEX2 ARMC8 TMX3 FOXJ3 HLA-B BTG2 ARPC3 ARL6 NIPSNAP3A BIN2 COP1 MSMO1 AKAP17A CCNL1 BCL2L11 NUP58 NAXD LRATD2 ALDH18A1 UBE2N MYDGF SPPL2A PGS1 DECR1 ENPP4 HSPA1A COG3 TBC1D4 WRNIP1 NCOA2 ARSB LANCL1 C5orf15 SLC39A6 ATP5F1C USO1 BCL10 RAC2 UBALD2 C1D LEPROT ACVR1 MRPL39 ARL6IP1 CEBPG TNFRSF10B RWDD1 SUMO1 MBD1 MAPRE1 SLC71A2 BSDC1 SSBP4 UFL1 SLC35A5 RNASEL FAM8A1 TRUB1 PFDN2 HMGN4 TMEM59 PHF10 CNOT8 CASP9 ATG3 SEC11C GABPA EFCAB14 NAF1 SEH1L TIFA PNRC2 RAP2C ZBTB49 TAF2 TM9SF4 EAF1 C3AR1 DCAF5 CHCHD3 DNAAF2 SRP9 CLEC4A L3HYPDH BET1 SRP19 PISD NBPF20 MED21 DOCK9 ISOC1 GRAMD1C ARCN1 GTF2H1 RPIA CYSTM1 MMADHC GTF2B CGAS CAPZA2 MANF SH2D1A SPCS2 MAF PTGER2 PCIF1 ASF1A DFFB MOB1A NSUN2 RSL24D1 C1QBP PSMA5 OCIAD2 CCDC90B POFUT1 B4GALT4 HOXB2 CLDND1 PATL1 ZSCAN25 NSMCE3

Column: ppat.1008986.s011.xlsx-IFNa-specific_genes-Unnamed_1
Caption: be specific to an IFNα subtype, particularly for IFNα5 and IFNα14 (Fig 4B and **S4 Table**)  IFNα subtype-specific IRGs at 1.5-fold change cutoff.(XLSX)  Click here for additional data file
Genes (480): MAT2B VAT1 CTIF TPI1 TFB2M TAF1D ARMC2 CLDND1 RNF149 BARD1 FCRLB KCNJ11 MRPL32 BTBD19 SWI5 CPQ PPP1CC KCNAB2 CSNK1G3 TMEM163 LONP1 RCBTB1 CDK17 TARS1 GPBP1 TXN IQCE CPEB3 TGFBR3 VSIR TMEM170A SUPT3H UCHL3 PEX2 ETNK1 EWSR1 GINS2 RGCC TMEM242 IL15RA TGDS TSEN54 COA6 BAK1 CDC20 ATP5MK BCL10 EVL GLRX ZNF704 NIPSNAP3A SLC35A5 TRIM44 CORO1A NDST1 HLA-E PCGF5 PATL1 USP28 ZSWIM4 RASGEF1B GSN NAPA SCUBE3 PSMA8 MORC3 BBC3 RBM20 UBXN2A ERVH48-1 TMCC3 RAB8A MFSD12 CACNA1A NME2 ZNF229 RUNX2 RAC2 SRSF2 CRTAP ZNF785 ARL3 COMMD2 CGAS ABHD3 IL1RN PISD CYSTM1 ZNRF2 ARPC3 RAB40B ITGA2 FASTKD3 POC5 TSPAN5 NDUFA9 TMEM221 TM9SF2 TADA2A SLC52A1 HINT2 PRXL2C ETV6 DUSP5 GAS2L1 ELF4 BTN3A2 LY96 EEF1AKMT3 ERGIC2 SNRNP25 SEC61B PCNA FASN PTGER2 KIAA0513 SESN1 OMG EDEM1 NADK2 HLF MEN1 KCTD5 CARF PLEKHH1 LYSET ZNF771 NBPF3 MTRES1 GIMAP6 WIPF1 GNB2 MYC CHRNA6 RABGAP1L APOBEC3F KYAT1 DESI1 PRSS35 ARCN1 TTYH3 DYNLT3 PUS3 SYVN1 MYL6B POGLUT3 RASSF3 SPG21 SEH1L MTX3 ESD CA11 TLR6 MTRR USP33 ARHGAP25 CAPNS1 PPFIA3 PAQR8 ARRB1 COG3 IDI1 ALPK1 PGAM1 SOD2 DISC1 ITM2C LRRC47 RNF125 ORMDL2 CD47 PRDM8 PILRB ANKRA2 CXorf38 PKIA SPTBN1 GRAMD4 MAD2L1BP AMBRA1 CHAMP1 RAD9A DYNC2H1 KGD4 TNFRSF1A PPA1 SPCS2 TTC9 IL2RB IRF2 CCDC9 RASA3 ZC3H7B ASB2 PSMA5 UBALD2 TRIM34 STARD3NL ASF1A GTF2H2C FAM53A SNX20 UBE2W IMPA1 RPL8 GPD1L GBP6 B4GALT5 CEACAM1 MVP ARF4 C9orf153 CEP170 ANXA4 GABPA PXMP2 CTSO BCL2L14 SMIM11 CD55 AHNAK SCAND1 TMEM126A MRPL10 TMC4 ARMC8 ENPP4 EMP3 CA13 GIMAP4 GBP2 CCR9 SLC2A1 BLMH COX20 HS3ST3B1 PRPS2 XBP1 FXR2 CHCHD3 OR52K2 TEDC1 CPLANE1 SEC31A RABGGTA TKFC PLEKHN1 HERPUD2 GRIP1 KIT PLGRKT ZBED1 ERO1B LST1 GPX4 FAM76B CCNL1 PPIB SYTL1 LSM1 PPP4C TNFRSF12A HMGA1 POLN UTP6 MAP2K1 TMEM64 BORCS6 RPS6KA1 RFX1 CEMIP2 B9D2 RP2 LRRC75A STK35 EPHA1 HAS3 AURKB ATP6V1H VRK2 TMPRSS2 PSEN2 PLD2 ATOX1 FOXRED2 C10orf88 TMTC2 SLC25A5 GCNT2 LGALS7B SUSD1 DFFB TMC5 SLC12A6 CHRNB2 EIF4B IRF1 NR2F6 MOB1A CCDC154 TIPARP TIFA OPTN PHF10 GNE ORM2 RXRA MZT1 VDAC1 TAF8 CETN3 SDHB PITPNM2 SFXN5 POLR2K ATXN7L2 IDUA TIGD3 CDKL5 FKBP9 ZNF146 B3GALT2 RAD51B COLGALT2 ERN1 GDF11 RBM7 ABCD4 USP11 CTSF KATNAL1 SRP19 KBTBD2 MKRN1 CUX1 SELENOI RSL24D1 WRNIP1 SLFN11 GJB7 SAMD4A FAM171A1 SP140L RIMS3 NUBP1 MSRA TRAPPC6A EVI2A RPS5 TAF1B RAB37 RPS6KA4 ATF4 BAIAP2 ATP5F1C MAP3K7CL MAGEF1 CEP164 CHCHD1 NUP205 IZUMO4 UBE2J1 POU2F2 RUBCN CHTF8 ZNF710 EIF4A2 C21orf91 SSTR3 MTMR12 MMADHC DENND2D RPS4X ADM C1orf105 SLC44A1 SUMO1 FAM131A RADX DEGS1 LTK ITGA3 SGK1 CDCA3 PTPN7 TUBA4A APBB1 C2CD3 SIRPG DIP2C ZNF471 LIN9 IKBKE PEX11A SLBP WHAMM DMAC2L ZNF267 DPM1 FAS SEPTIN8 PCOLCE C1D DENND5A RBM4B H1-3 NICOL1 KCNA3 NECAP2 MAPRE1 COPS5 SEMA6C BCL2L11 SDC4 DDHD1 ARK2N TMEM156 DHRS11 RAB29 TRAM1 IRGQ SKIL MRPL17 SSR3 ZFAND3 FAM89B SPHK1 SLAIN1 PLXDC1 DCLRE1C XIAP LRCH4 LYNX1 CHUK VASH1 OTUD5 CLSPN GET1 LMF1 MEX3D DNAAF2 COL6A1 JAZF1 MATK NAGK EIF3CL CD63 HLA-C U2AF1L4 TDP2 PTP4A3 SIT1 TRIM6 SLC16A3 CFAP44 RFX5 CD53 TTC38 BCL3 DNAJC13 HERPUD1 CKB GPAT3 BAD WDR76 SLC44A3 C1QBP DBN1 ZNF107 HLA-F PROCA1 CCL20 CCDC200 DNAJB9 ACP6 MAGED1 RIPK3 UBQLNL HSD17B1 SACS
